Source: Rummagene, which extracts columns of genes from supplementary tables. Genes are given as human symbols even where the study used another organism, and not in the table's order.

Genes (71): CCL7, SIRT2, CCL4, CCL28, OSM, CD5, TNFSF12, IL10RA, LTA, IL2RB, CCL23, IL10RB, IL22RA1, FGF19, CCL19, IL17C, TGFA, KITLG, CST5, NRTN, LIFR, ARTN, NTF3, IL4, CXCL5, IFNG, CCL11, HGF, CD40, TNFSF10, LIF, S100A12, CD244, CD6, DNER, TNFRSF9, IL12B, CCL8, CX3CL1, CDCP1, TNF, ADA, CSF1, IL20RA, TNFRSF11B, IL18, CXCL9, NGF, IL17A, SLAMF1, MMP10, CCL20, IL10, CCL13, IL2, CXCL1, SULT1A1, IL7, CCL25, CXCL11, AXIN1, CD274, CXCL10, CCL2, IL6, IL5, IL13, TSLP, CXCL6, TNFSF11, TNFSF14
Column: medi-103-e37959-s002.xlsx-Supplementary_Table_2-Unnamed_2

Paper: PMC11062735
